Paper: PMC3617101
Gene lists read by software from the paper's tables and supplementary files (Rummagene). Names were converted to human gene symbols, whatever the organism studied; row order is not kept.

Column: pone.0060618.s003.xls-AIDS-Network_Object_Name
Caption: classification of the top 100 predicted drug targets for all diseases is provided in **Table S2**  Top 100 drug targets for 30 diseases. The table contains annotations for the top 100 drug target predictions for all 30 diseases. Each network object corresponds to either a known drug targets for the given disease, a known drug target for other diseases, or no current drug target. Furthermore, network objects with increased expression levels are highlighted as they may be inhibited for treatment.(XLS)  Click here for additional data file
Genes (56): APOBEC3B, APOBEC3C, ATP5F1C, ATP5MC1, CLEC2B, COG1, COPZ2, DCPS, EAF2, EIF1AX, ETFB, KGD4, KLRB1, KLRF1, LACTB, LSM1, LSM2, LSM3, LSM5, LSM6, MIS18A, MRPL13, MRPL14, MRPL15, MRPL17, MRPL19, MRPL22, MRPL27, MRPL36, MRPL40, MRPL44, MRPL47, MRPL50, MRPL51, MRPL52, MRPL54, MRPS11, MRPS15, MRPS16, MRPS18A, MRPS22, MRPS23, MRPS31, MRPS33, MYL6B, NCAPG2, NDUFB11, NUP37, OIP5, POLR2J, POP4, REC8, RMI1, RMI2, SF3B5, SF3B6

Column: pone.0060618.s003.xls-Colorectal_Cancer-Network_Object_Name
Genes (51): ARHGAP24, CDK2, CREB1, E2F1, E2F4, E2F7, EGFR, EGR1, EP300, ETS1, EZH2, FOXO1, FOXO3, GRB2, HDAC1, HES1, HIF1A, HSF1, JAK1, JAK2, JUN, KLF4, MDM2, MEF2C, MYC, NFKB1, NR1H4, NR4A1, PAX6, PPARG, PTK2, RUNX2, SF1, SMAD1, SMAD2, SMAD3, SMAD4, SNAI1, SOX9, SP1, SP3, SPI1, SRF, STAT1, STAT3, STAT4, STAT5A, STAT5B, STAT6, TCEAL1, ZEB1

Column: pone.0060618.s003.xls-Liver_Cirrhosis-Network_Object_Name
Genes (53): AFAP1, CACNA1S, CCR2, CIITA, CREB1, CXCR2, EGR1, EP300, ETS1, FOXO1, GRB2, HDAC1, HIF1A, IFNAR1, IFNAR2, IFNB1, IL7, IRF1, IRF2, IRF9, JAK1, JAK2, JAK3, JUN, MMP9, MYC, NCK1, NFKB1, NTN4, PDGFA, PDGFRB, PML, PPARG, RFX5, RUNX2, SMAD1, SMAD2, SMAD3, SMARCA4, SNAI1, SP1, SPI1, STAT1, STAT2, STAT3, STAT4, STAT5A, STAT5B, STAT6, TSLP, TWIST1, WT1, ZEB1

Column: pone.0060618.s003.xls-Systemic_Lupus_Erythematosus-Network_Object_Name
Genes (54): ARHGAP24, ATP6V0E1, CLEC2D, COPS7B, CREB1, E2F1, EGFR, EGR1, EP300, ETS1, FOXO1, FOXO3, GATA1, GRB2, HDAC1, HIF1A, HSF1, IFNAR2, IL15, IRF1, IRF2, IRF3, IRF4, IRF7, IRF8, IRF9, JAK1, JAK2, JUN, KLF4, MYC, NFKB1, NR4A1, PAK1, PPARG, PRKCA, PTK2, PTPN6, RUNX2, RUNX3, SMAD2, SMAD3, SMAD4, SNAI1, SP1, SPI1, STAT1, STAT2, STAT3, STAT4, STAT5A, STAT5B, STAT6, VDR

Column: pone.0060618.s003.xls-Ulcerative_Colitis-Network_Object_Name
Genes (51): APOC1, CREB1, E2F1, EGFR, EGR1, EP300, ETS1, ETS2, FOXO1, FOXO3, FOXO4, FOXP3, HDAC1, HIF1A, HSD11B1, IL6, IRF1, IRF4, JAK1, JAK2, JUN, KLF4, KLRB1, MEF2C, MMP9, MYC, NANOG, NFKB1, PAX6, PPARG, PTK2, RUNX2, RXRA, SF1, SMAD1, SMAD2, SMAD3, SMAD4, SNAI1, SP1, SPI1, SRF, STAT1, STAT3, STAT4, STAT5A, STAT5B, STAT6, TBX21, VDR, WT1
